Paper: PMC9085866
Gene lists read by software from the paper's tables and supplementary files (Rummagene). Names were converted to human gene symbols, whatever the organism studied; row order is not kept.

Column: 41598_2022_Article_11164.nxml--Parameter
Caption: FIB and WBC correctly classified 89% of cases. All results are summarized in Table **2**  Univariate and multivariable logistic regression analyses of common inflammatory parameters, plasma IL-1β and gene expression of IL1B, NLRP3 and CASP1ORCRPFIBWBCIL-1βIL1BNLRP3CASP1
Genes (5): CASP1 CRP FBL IL1B NLRP3
